Paper: PMC4437870
Source: Rummagene, which extracts columns of genes from supplementary tables. Genes are given as human symbols even where the study used another organism, and not in the table's order.

Column: v1.xml-Table_1-VA_Rep_Sample
Genes (37): FZD7, PTP4A3, INPP5F, ALDOB, RRBP1, MOSPD3, SLC43A3, DNA2, ACTRT1, MAGEL2, NOXO1, PMEPA1, CTSC, SHARPIN, FGF23, TRIM41, MOS, NCDN, SENP7, VWA3A, ATXN10, DNAJC28, DOLK, KCNJ10, HOXD3, BID, SHOC1, USP48, FRRS1, IRX1, MEGF10, TBC1D15, BBC3, SMIM1, PRDM9, DSCAM, HBZ
